Gene lists read by software from the paper's tables and supplementary files (Rummagene). Names were converted to human gene symbols, whatever the organism studied; row order is not kept.

Genes (6): GNAT3 MT-CO1 DCLK1 VAV1 MT-CO2 CXCL1
Column: main.nxml--Antibody
Caption: XT autostainer (Ventana Medical Systems Inc, Tucson, AZ). Antibodies were stained as depicted in **Table 1**  Antibodies Used for ImmunochemistryDCLK1VAV1GNAT3COX1COX2AmylaseCytokeratin 19Ki67Cleaved caspase 3CXCL1

Paper: PMC7779788
